Source: Rummagene, which extracts columns of genes from supplementary tables. Genes are given as human symbols even where the study used another organism, and not in the table's order.

Genes (1775): SLC1A1, CYB561, P2RX5, PPP3CB, ARHGEF17, CLTCL1, HOOK1, CDS2, NUDCD3, GLMN, NUDT11, BSN, MGST3, CENPO, GPM6A, PPFIA4, CARTPT, RTN3, MYG1, BOP1, ANKRD17, GDAP1L1, MBTD1, PAFAH1B2, ZNF611, AEBP1, QPRT, G6PC3, AFF1, TCEAL2, PARP12, ASS1, CDK5R2, IL5, FXYD7, TMEM14B, ELOVL1, CYP2A6, SACS, DDX25, RNF11, DKK3, UBN1, CACNG3, PSMB3, SORD, NDUFB11, VDAC1, H2AZ1, PITPNB, SETD1B, PCP4, TMEM177, COX6B1, CHAC1, AKAP12, PFKM, NRSN2, OPRK1, CSAD, ERI3, RTL10, SH3GL2, CUL3, KANK1, PTTG1IP, LDLRAP1, ZMYM3, PSMD14, DNM3, NDUFA9, JAKMIP2, HMGCR, SIDT2, YWHAZ, SRGAP3, DHRS11, KLHL1, SEPHS2, PTPN4, SLC25A22, SIRT2, SYNGR1, MAP1A, ZNF692, SYN1, CDH7, C1orf216, KRT37, PVALB, CNR1, ARL1, PHF10, QPCT, PHYHIP, NR6A1, ASB7, NDFIP1, TAC1, CDH18, FOXC1, MRPS15, DDC, CEBPD, DCBLD2, MOBP, PTDSS1, ANKMY2, ARHGDIG, NAPG, GRIK1, DLK1, TUSC2, CEND1, MAGED1, DOK2, HMOX2, CD24, SCG5, SLC4A1, FABP6, VPS37B, SLC1A6, FLT1, MRPL15, TRAM2, CCDC28A, PFKP, PSMA1, INTS7, ZZZ3, NDUFA6, CDO1, COX7B, ZNF302, SERPINI1, CDR2, LYRM4, LGALS8, PEBP1, RAN, DPF3, GNA12, IL18RAP, PCNX2, INSIG1, P2RX7, GALNT11, DBT, RNF115, NME5, SLC4A3, MOAP1, ZNF839, MAGED2, SLC35A1, SYNM, SPATA7, TRPV5, PHF21A, KCNIP1, STUB1, SPINT2, FLNC, GRM7, SUSD4, AUH, ZBTB5, DNAJC12, SERGEF, ILRUN, TAF2, ZNF215, RAB11A, CNTN6, PEG3, TRAF3, DCPH1, RGS17, FAM174B, TRIM62, FIBP, IL6R, ELOVL4, RAB3IL1, PRAF2, POLR3C, DRAP1, RUVBL2, RET, PCGF1, PIM2, ADCYAP1, GYG1, CAST, SEZ6L, TTC39A, CFAP20, LBP, CHD5, SCG3, GIMAP6, TIGAR, FHOD3, AMIGO2, CARS1, GSS, EIPR1, SYNGR3, SLC35D2, SKP2, NDUFB6, LRRN3, MAP2K4, FBXW12, DCX, FGF9, ST3GAL5, FIG4, MFN2, NMNAT2, MRPS7, COX11, SLPI, CX3CL1, ANP32B, KLHL2, MYCBP2, COQ4, SLC38A1, CDH13, TSPOAP1, TUBB3, PAAF1, NTS, COL18A1, ATP2A3, FAM32A, GPN2, LEP, RFC4, ACTL6A, SYT17, FSD1, MYO16, SATB1, TSPAN7, PANK4, SHANK2, PPP2R5B, ABCA3, GABBR2, TRMT11, TMEM208, FJX1, SNAP91, IL33R, RPA3, TSN, CHRNB2, OAT, SALL1, CDH5, KIAA0513, CDK5R1, SRPK2, TPI1, WDR77, ZNHIT3, PAPSS2, PCDHB8, ZNF821, DNAJC15, LAPTM4B, GPKOW, SUB1, MAP4, MAP1LC3B, FBXL15, BCAT1, MPV17, DLGAP2, EPN3, STAR, CDC50A, PEX7, ATG4B, HOXB7, KCNA3, WDR46, STOM, BFAR, LRRC47, ST6GALNAC5, IL25, PORCN, CFH, H1-6, NDUFAB1, GPRASP1, WARS1, KPNB1, PRKAG1, BST2, CEP15, NDUFS2, NDRG3, SEC61A2, PHTF1, TM2D3, DPYSL4, MKRN1, CLTA, NARS1, ZXDC, SPCS1, FBXL7, RAB3B, EBP, ANKH, TIMCC, NARS2, WWTR1, CPNE6, RDH16, TUBGCP4, F8, NIPSNAP1, DCLK1, TP53BP2, EFR3A, CDH12, TSG101, CDC42SE1, KLHDC2, GGH, CNIH3, USP11, FZD6, EIF5A, DNAJA2, ACAT2, ARHGEF10, DCTN4, LRRC8E, SLC25A23, NDEL1, MKKS, ASTN1, PLCB4, VAT1, EIF3K, NOP2, LBR, ADH5, ARHGEF3, TRIM58, PRKX, ELAVL2, ASH2L, TMEM14A, ATP1A1, GLRB, PIN1, LCMT1, IARS1, EPHA5, OAZ1, INPP5B, KIAA0319, KCNAB2, FAM107A, AMPD2, MIA3, IGF1, EDNRA, DAPK1, EFS, DMD, NETO2, MAP2, SEC14L5, MRE11, ATP6V0C, ARMCX1, UCHL1, LPIN2, PATJ, EXOSC9, LRCH1, SLC25A12, SLF2, CACNG2, THOC1, UXS1, MAP3K8, APBA1, HTR2C, DLAT, PSMD3, SMC4, TTC19, PCLO, CAMKV, VAV3, ANKRD6, RCOR1, SNCB, FKBP1A, CCDC92, AHNAK2, PGM1, IL4R, CCDC88C, NEDD9, DCTN2, C12orf43, ATRNL1, CACNA2D2, ZNF562, MSX1, CERT1, NECAB3, STAT4, TAP1, VAMP2, POLR2K, C2CD2, TMEM268, PGF, ISCA1, ANKRD34C, COPS7A, SLC61A1, MAP4K4, TSPAN13, SLC6A3, REV3L, LRPPRC, TFR2, XRCC1, ZNF217, CUX2, YPEL5, CABP1, CLEC4E, HCCS, YWHAH, EFNA1, TTC27, SMS, FOXD1, RPP14, RPS21, VGLL3, TBCE, ATP6V0B, RWDD2A, TMEM183A, ACTR1A, ZNF532, CLNS1A, PPT1, HK1, RNF14, PEX11B, GPR4, NRN1, KLHL21, MECR, PDZD2, CASP4, STXBP5L, PPP2R1A, MARK3, MXRA7, SYF2, LRP2, LDHB, MFSD1, ARHGAP22, MCOLN1, SCN2B, PPIA, SMC6, AP2S1, YKT6, PPFIA3, HOMER1, SOD1, GAB2, FAT1, LPAR4, AP2A2, PTS, GABRA4, NRXN3, ICAM4, CYB5R1, DNAJB2, TTC9, GDI1, RANBP6, ARHGEF9, FAM53B, ACP1, WWC3, RGS4, SLC2A6, CHMP1B, ABCA8, GLRX5, CARHSP1, REPS2, VRK1, ATP1B1, OGDHL, EBNA1BP2, TRAK2, PKD2, ATP1A3, PCF11, PCMT1, HOXA3, CDS1, TBXT, PCYOX1L, ARL4C, CNNM1, PRRG3, ADAM23, NOCT, SLIT2, GNB1, TRIM36, SCO2, GLRX2, RBM38, GCG, PALMD, GOLPH3L, GABARAPL1, ATP5PB, PDE8A, L1CAM, POLR1B, ENTPD4, BCAS1, GTF2A2, HDAC1, GNG3, NBEA, STXBP1, DPP6, ZNF516, RNF44, SVIL, NRIP3, SCG2, LRRC49, B3GALNT1, ZNF395, EIF1B, PSME3, KCTD9, CCDC6, PENK, STS, LAMA5, PSMD8, KCNC1, CACNB2, COPS3, RAB14, KIF3C, MAP3K11, ACTA1, KIF3A, NRG1, SSBP3, EMG1, PRPF39, MAGEL2, SMN1, ZWINT, RHOF, TMEM97, PTPRM, FRMPD1, ZMYM4, MAPT, MORF4L1, PCSK2, SUCLA2, TAF1C, KCNJ12, C1QBP, TNFRSF14, TRIM44, DAPK2, CS, SPOCK2, MRTO4, HIF3A, NR4A2, RAP1A, KIAA0232, MARF1, NEU1, SLC9A6, SLC19A2, MSRA, SAMM50, LXN, IMP4, ATP8B3, PTPRN2, ENTR1, ZNF274, PTPN3, AMT, CHL1, PJA1, AGTR1, CERK, ATP10A, PIK3R3, GALNT12, TOLLIP, VDAC2, CDK5, ZHX2, FAIM2, TBC1D9, GCH1, AACS, SRPK3, SLC24A3, COXFA4, DDX41, ATP2B1, SLC43A1, DIP2A, ZNF638, RPS5, LAS1L, NDUFA8, APEX1, STN1, DLD, MAST1, PNPO, ATXN2L, ENY2, PKIA, HMGN4, TM6SF1, ITFG1, FAT4, INPP5F, CRMP1, RAB15, RBKS, DCTN1, LDOC1, CACNA2D3, CTRB2, UQCRC1, KLHL25, DDA1, BCL11B, PITPNM1, COX7A2, ARHGAP26, TCF12, KCND2, STAT5A, GSTM4, BPHL, ABHD8, HPGD, SEC23A, PIP4K2B, SLC30A5, ARHGAP24, HOXB2, FSTL1, UQCRFS1, PDZD7, ATP5PO, SPG11, PJA2, EEF1A2, H2AC6, QSER1, RFPL2, RUSF1, HLA-DPB1, ELOC, SCN2A, ATP5MG, AURKA, SGSH, RPH3A, INSM1, CIAPIN1, ENDOG, IDH3G, IL13RA2, NCDN, PCDH7, PARP2, MAPK6, PACSIN2, NCAPG, MRPS33, FRMD8, PSMC1, ATPAF2, UAP1, ACLY, MAD2L1BP, CNTNAP2, HTR2A, CCNA1, TIPARP, CD93, PGP, CYC1, KCNQ2, SNRNP25, DEF8, TNFRSF10B, NDUFA1, IDH3B, TJP2, GRIA2, FTO, AP3M2, SAE1, NME3, OGFOD1, ZNF280B, LRP8, HTR1E, PTPN13, MEX3C, PRMT8, PGAM1, TRHDE, RPS10, CFHR2, CD83, SDHA, CDH3, GHITM, KIFBP, ACIN1, VASP, DEPP1, STK25, MLF2, LRRC20, SLC27A2, LRRC32, CAPNS1, SLC25A44, ATXN10, GLS, TCTN3, DMXL2, NUP93, FOXRED2, ALAS1, ABCF3, NAP1L3, PRMT2, OPCML, FABP3, SERPINF1, RIN1, UBE2E3, RAI14, NDN, BBS7, FAM111A, ADD2, CD200, GRPEL1, PEX14, SNAP25, REEP1, ERC2, UBE2K, ATP6V1D, MBTPS2, SYMPK, ATP6V1A, BEX1, NDUFAF1, ZNF593, ALDOC, CACNA1B, CCT7, GNAZ, IGF2BP2, STAG2, SLC4A1AP, STMN3, GRIA1, LYRM2, ACTL6B, AKR1B1, GSDMB, FGF7, ARIH1, NELL2, FGGY, KIFAP3, SLC25A37, VWA5A, CDK5RAP3, STX18, UBE2Q1, CPOX, SLC35D1, WIF1, IL1R1, PPME1, NECTIN2, LPAR1, GCAT, PLEKHF1, MMP26, COX7A2L, RBM28, PEG10, RALGDS, ASXL1, TRMT61B, CKAP5, FRY, PLEKHO2, PDIA3, CHST1, BMI1, NHLRC2, INA, RPL13, UGCG, NF1, VBP1, RIN2, RABAC1, CHGA, TUBB6, GLB1, KCNA2, TCAP, MIP, TFEB, NDUFS7, HS3ST2, TUBB, POFUT2, LTBP2, POGZ, GOLT1B, HMGCS1, PAIP1, CADPS, SLC17A7, MRPL12, WHRN, ATP5IF1, PNOC, PPP2CA, NOS1AP, XRCC2, SNX6, GNL3, SLC18A1, SNPH, GTPBP1, CACNA1G, MYD88, UAP1L1, MYT1L, TGFB1I1, RFK, TERF2IP, CCNC, CLIP3, PFN2, UQCRB, TJAP1, PRDX3, SKP1, SNRPB2, HSPA13, CAP2, MDH2, ARF3, CCNB1, HDGF, NKRF, KCNJ2, MTHFD1, HSPG2, GPX3, ATP5MJ, TUT7, USP14, TOR1A, EIF6, KLF10, GJA4, S100A14, INSIG2, JPT1, MRPL9, TGDS, ERBIN, CES2, PAPPA, RPS6KA6, DYNC1LI1, PDXK, MRPL3, IDI1, WDR47, CHERP, MMADHC, ITGAL, CHCHD2, ARHGAP5, LZTFL1, COBL, ATP6V1C1, CLCN6, RGS16, GSTO1, SCN1A, PRKCZ, PAN2, HPCAL4, PDGFRB, SWAP70, BTBD7, TSPYL5, ZNF337, SMYD3, IRF7, BLCAP, SRRD, LZTR1, TP53I3, EPHX2, RAB33B, GABRB3, NDUFB5, BEX3, GUCY1B1, FRMPD4, DYNLT1, ZBTB20, PAFAH1B1, ATP13A2, RNF123, SCN9A, CD40, TCEAL1, ST3GAL1, ZNF500, HIC1, MYL6B, CDKN2D, ELAVL4, APOH, PRPF19, CREBBP, N4BP1, SV2A, ZNF236, PLD3, GPD1L, B3GAT1, ANXA6, LBH, PTPRN, GLO1, TMEM165, AMPH, GMPR2, NQO2, ATP6V1B2, FXYD6, AIFM1, NDUFA13, CSPG4, SLITRK3, TMED3, PDHA1, GNB5, SCN8A, FLNB, BIRC3, TMEM59L, ARHGEF5, UBE2N, HSPA12A, NFATC3, CYB5B, ARHGAP19, FEN1, DHDDS, ZNF83, RER1, HCFC1R1, MYH10, RNF4, SLC25A15, PRRG1, MINAR1, PSD3, ATP2B3, VPS11, OLAH, TUSC3, UQCRQ, CREB3L2, GDAP1, TRIM10, KPNA6, DUSP26, IFIH1, ZFYVE26, SLC38A7, TTLL7, PSMD12, GNAS, EPHB1, RTN1, JOSD1, MARK4, NMU, CUTA, RPS27, RUNDC3B, EFNA5, MAPK8IP2, CYP2A7, ZC3H7B, STAU2, HTRA2, TBC1D19, PIAS2, NIF3L1, RPP25, NAMPT, MIA2, AXIN1, SCRIB, PNMA1, HARS1, TMEM35A, BCL11A, PITPNA, COL1A1, CDC42, TMEM123, SLC30A9, TSPYL4, ACTR10, SUMO3, BPNT2, EHD3, NEFL, ARL6IP1, RRAGA, TRAPPC10, SCN3A, ANKRD49, MTCH2, SMAP1, PSMD11, APLP2, TLR5, GLOD4, SLC25A6, RIMS3, ZFHX3, CLSTN1, PSMB6, MKNK2, SCAND1, PWP1, ATP6V0E2, ACYP2, H1-2, FOXF2, SH3PXD2A, TTC1, BBLN, ATP6V0A1, DOK5, ERF, VAMP1, REEP2, PSMA4, USP5, CNKSR2, FGF12, NSG2, KCNB1, POLB, WASF2, DLG4, CHN1, ABCG4, PRKCB, PSRC1, RAB11FIP5, GRP, EN1, TES, ZEB2, SLC25A3, OPA1, ATP6V1E1, GNAO1, GABRA1, RAB3A, BCAS2, GPC5, NECAP1, GNG13, PAFAH1B3, POLR3F, PQBP1, H2BC12, COQ3, TFDP2, ABCB6, NEFH, DDX1, MAGEH1, DUSP3, MFSD6, MYO1C, GABRG2, DSCAM, SRP14, RAP1GAP, BTBD8, KIF5A, MIPEP, SPRY2, RNFT2, GOT1, DOCK4, RAB1A, RASIP1, ADIPOR2, TTC31, ASB6, CADPS2, ATP2B2, UBQLN4, ATP5PF, RUSC1, FHL3, TOM1, CNTNAP1, CLIC2, BEGAIN, KCND3, UCP3, SCAMP5, CALY, TGIF1, SCN3B, COPS8, ACHE, USP20, PTHLH, MCF2, GFOD1, ATIC, DIRAS2, DYNC1I1, ZNF665, LSM14A, STK39, FYCO1, RAB2A, PPA1, RABGGTA, LGALS4, PTGES2, JUP, ACSL5, DDX10, DAB1, NALF1, MPP1, CFL1, INPP4A, TBL1Y, PDHX, NPTN, KRCC1, PTPRR, COPS2, CBFB, SIGLEC15, SLC25A5, RALYL, MRPL35, HEATR6, PDE4A, HGSNAT, KLHL29, ACOT7, ARHGEF1, RTN2, SLIT1, TBC1D30, LDHA, SIDT1, RUNDC3A, RNF41, AP3B2, GRM1, ILF2, GPATCH2, RAB6B, GOT2, ATP5F1A, EIF2B3, THYN1, MRFAP1L1, API5, DGKQ, ADGRL1, PTCD2, YIPF6, RIMBP2, CORO2A, GFRA1, ATP6AP1, SNCG, VSNL1, NDUFB7, TUBGCP5, PIAS4, CAMTA1, SGCA, MDH1, APOO, HERC5, AGBL5, SEH1L, BCKDHB, PMP22, CSF2, DOK4, JCHAIN, CD22, TCF7, ANKRD40, MORC4, ARPC5L, MAP3K9, LIMCH1, CLDN15, PHYH, SLBP, SYP, DSP, CACNB4, TXNL4A, CISD1, TAGLN3, SLC8A1, GABRA5, TMEM140, CCK, CLGN, HMGN2, HPRT1, TERF2, NDRG4, NEDD4L, FGR, PAK3, UGT2A3, PTPRK, FBXW7, BRMS1, ATXN7, GRIA3, GAD1, SLC25A11, CASP7, EPB41L3, GRAMD1B, ACP2, SLC41A3, P4HTM, TRAF3IP2, LACTB2, ANKZF1, COL4A1, HEY2, RAP1GDS1, SLC6A15, RBP4, WIPF2, PEX19, PDHB, ALDH18A1, PBX1, GALT, ZMAT3, PREPL, RCAN2, UBA5, CASC3, PSMA5, CA10, SLC17A5, FKBP1B, EMSY, STIMATE, UQCRC2, DZIP3, RGS6, WASF1, GABRB2, COX6C, SULT4A1, RNPS1, CP, RCN2, PLCL2, VPS4B, RIMS2, NDUFS3, SDC2, VAC14, GSPT2, C6orf47, NEFM, CLTC, RRP1B, COPS5, PGPEP1, DCTN3, ASMTL, MPZL2, TTC4, SLC25A46, AMACR, E2F6, ZBTB40, NAP1L2, HLTF, TNFSF12, CACNB3, FBXO22, VARS1, ATP6V1G1, MADD, S100A6, SURF2, RHBDF2, TNS2, SLC2A10, PCSK1, SNX10, DYNLT3, RAB26, PSMC5, DDHD2, TRAPPC14, BAIAP2L2, TACSTD2, AP1G2, IMP3, HNRNPL, MYO5C, DDT, ARMCX5, ATP6V1F, CEP164, TOMM20, BSCL2, TSGA10, EXOSC4, HIGD1A, UBE2M, PECAM1, SRD5A1, CHD3, SLITRK5, HPCAL1, FOXJ2, OPTN, ERP29, MYO5A, PAIP2B, CITED2, PLA2G15, CITED1, PCSK1N, LMOD1, DNAI7, SCN1B, ZDHHC11, DNAJA3, COX7C, RPA4, PRPS1, ACSL6, SHOC2, VDAC3, SH3BP4, CAMLG, CAMK1G, IQSEC1, ARPC1A, CALB1, HAS1, PCIF1, RPL11, COPS4, LANCL1, FARSA, ZNF804A, PSMD1, POP7, ZNF480, PPFIA2, CAMK2B, SV2C, DAXX, LPCAT4, LY6H, FGF13, TUBB2A, SLC25A14, ZNF629, GATD3, CALB2, SERPINA7, HAGH, TRAPPC3, NELL1, PARL, GAD2, MAPK9, ST8SIA3, CREB5, TSPYL1, DFFA, FDPS, BRPF1, MED24, DOLK, S100A12, SLC17A6, AP2M1, NCKIPSD, TIMM23, TNFAIP8, RASA1, NOL8, NOL4, SCYL2, ATP6V0D1, PABPC3, MKS1, SLC25A32, SMUG1, ANAPC13, PSMG1, PSMC3, GBE1, GZMK, ARL15, ATP5MC1, COX15, PCID2, DRG1, MALT1, PSMD9, ENTPD3, MFF, NIT2, SLC18A2, LIN7B, GLS2, FBXW4, ADGRL4, TCFL5, PDCD6, CSRNP2, PNMA2, DLG5, CTNNA2, AP3S2, KAT2B, RASA3, ITPR1, ARHGEF6, CLSTN2, ACACA, MCAT, FAR2, FBXO9, DHRS7B, MEN1, TUFT1, CRYBG3, CXXC4, ENC1, BNIP2, GNAL, AARSD1, WDR7, EPHA2, PAK1, OPHN1, PRRC1, SSX2IP, ARG2, SLC31A2, ZRSR2, ISCU, ART4, GALNT7, OBSL1, SDC1, REEP5, MUTYH, ATP5PD, VPS35, SAR1A, SERINC1, ZNF385D, KCNJ6, CYP51A1, GTF2B, NDE1, PABPC1, CMA1, MAP1B, RAC3, QTMAN, DBNDD1, ADARB1, COPB1, LHX2, SLC12A5, APEH, AGTPBP1, TH, PIERCE1, WNT10B, MPI, RAB33A, GNS, KATNB1, ALDOA, TMEM109, SV2B, SHTN1, CYFIP2, EXTL2, STAM, SEC62, BLVRB, BAG4, ESRRG, AAK1, TPM3, AOPEP, MSH2, KIF21B, MAP2K1, PER2, RYR2, H2BC5, ITGB8, ACO2, OLFM1, NCBP2, LCK, CCNH, CDK7, KLHDC4, STARD8, UCHL3, GPX4, OPN3, PITPNM3, CDC123, NEK7, CNOT7, CCDC106, MPPED2, CDK3, NEDD8, PNKP, NISCH, TUBA4A, N4BP2L1, TM9SF4, SQLE, ASL, ABHD14A, SCAMP1, MMS19, RGS7, RFX5, NHLH2, PLEKHB2, ATP5F1B, FAM20B, CLSTN3, MTMR4, EHBP1, IMPA1, SNCA, PCDH8, ZMAT4, LEPROTL1, CBLN1, ARMCX2, PLCG1, SEZ6L2, PPP3CA, THAP10, DNM1, COPS6, STON1, SST, GAPDH, MCM4, RGSL1, VAMP7, KARS1, PLOD3, SMPX, PRKAR2B, DNAJC6, ANK1, ADK, CDH8, MAP4K2, HINT1, LSS, LAMA2, DEDD, MYO9B, RTL8C, SGMS1, BCL10, STOML1, COX5A, BASP1, SYT13, PODNL1, GRIN2A, RAB3GAP1, OXR1, AFG3L2, TRIM37, SACM1L, CNKSR1, NDUFV2, FUCA1, CTDSP1, GPR162, SLC13A1, CDKN3, MINDY1, PSMD2, PDLIM1, HSPB1, KRT24, OCRL, XK, CMAS, IGSF3, TGM4, RIT2, ARL6IP5, ATP6V1H, FBXL2, CDKN2A, GALNT14, OTOR, NDUFA5, SIN3B, TAX1BP1, PAM, PPP4R4, RAD51C, YWHAB, COX8A, PODXL, PAQR6, GARRE1, BABAM2, PNMA8A, PLAT, VPS54, PLPPR4, UCP1, ATP6V1G2, DENND2B, PACS2, GDPD5, B4GALT6, BAZ2B, BDNF, TIMM8B, MAGI1, FRS3, CLTB, SAV1, TCEA2, CAPRIN2, SYN2, GAP43, MRPL22, CRYAB, KLHDC8A, THY1, CYRIA, ID3, FERMT1, CRTC3, CLPTM1, ME3, ATF3, SORBS1, PGRMC1, PPM1E, UQCRH, SLC25A40, ENO2, DPP8, BIK, S100B, ERLIN2, SYT1, PSMD13, NEDD4, GDPD3, H2BC21, ATP5MC3, ACTR3B, STYK1, S1PR1, FKBP2, SYT2, DNAJC8, RBMS2, ATP8A2, RNF128, CHGB, SLC12A7
Column: 41467_2019_13144_MOESM12_ESM.xlsx-Sheet1-Supplementary_Data_11_The_genes_correlated_with_STMN2_in_the_combined_dataset_of_PD_patients
Caption: examined how Stmn2 knockdown impacted STMN2-correlated genes identified in the PD patients (Supplementary Data **11**)  Dataset 11

Genes (937): ANO10, DOLK, STX7, DIABLO, MINDY1, HMGB3, JMJD6, MICB, SIDT1, CUL2, WDR47, SLC7A7, DGUOK, ARHGEF17, AHNAK2, NUDT2, PRPS1, VSIG4, GEM, GABRA4, NBEA, ZBTB43, MTX2, CA2, SH3BP4, TIPIN, TBC1D30, PAIP1, RIT2, RAB20, LRP4, PITRM1, ADH1B, ENPP2, CLCN6, PRPF19, NFIL3, PAFAH1B2, RPL13A, COL8A2, ERC2, RIN2, ACOT7, CDO1, ZDHHC11, SMPX, SMAP1, BLVRB, SCN3B, SERGEF, SCRN1, PEX19, SYT5, KIFAP3, PFKP, BASP1, LRCH3, MOAP1, CDR2L, STAG1, TPBG, FJX1, MKNK2, CADPS, IER5, TBC1D22A, CYP27A1, IL17RB, TUBB3, PIK3R3, H2BC5, STXBP1, NOP2, PNPO, HSPA2, HNRNPH3, POLA1, TUBG1, KCNQ2, AACS, RNF220, KIF26B, CMAS, CCK, NMNAT2, EIF2B3, RACGAP1, RGS4, MRPL22, DTYMK, RRAGB, IDI1, RNF128, ZNF532, COMMD8, NRXN3, CNIH3, VAV3, RAB6B, SPOCK2, PCSK1, PEX7, PRR14, VBP1, WDR46, ATP2B2, SUPV3L1, RPH3A, H2BC21, SNCG, PSMD2, NCAN, PSMA1, CTH, TUBB, CNNM4, HLTF, PAK6, GDPD3, DENR, VDAC3, INSM1, PSMG1, INPP4B, MORC3, WDR12, STIP1, SYNGR3, ARMCX5, DNAAF5, MBD3, ANKRD28, NETO2, NEFM, NME5, RBKS, EHBP1L1, DCTN3, RUSC2, PABPC3, C3orf18, NDUFA10, SUCLA2, PELI2, HMGCL, RBM6, FIG4, PIN1, ZBTB16, DZIP3, IMPA1, SRPRB, PSME3, CRTC3, JPT1, THY1, PRC1, SV2A, GUCY1B1, COQ4, RABL3, CREB3, ATP8B1, TUBD1, EXOSC7, MRPS31, HTR2A, BMI1, BSN, ITPR1, IMMT, AFG3L2, NIT2, LRFN3, MSX1, CDK2AP1, CHST1, GAP43, CHMP6, SLC31A2, GPRASP1, GLO1, PRKACA, RAB2A, ATXN10, PGP, FOXO4, HMG20B, RND1, PAM, PPP2R1A, EFHD1, NT5C2, COX7A2L, TSPYL5, NEFH, CASC3, BAG3, SERTAD2, KCNE4, EPCAM, CCDC6, DNAJA1, PEX26, H2AC6, PRDX2, PRELP, EPHA5, SHANK2, SRD5A1, CD22, MAGEL2, KIF3C, DNAJB1, PTS, TRPV2, EN1, CRMP1, GPBP1L1, PBX1, TRIP10, ARHGAP29, KRCC1, GSDMB, TSPAN13, MAD2L1, TMEM35A, IMPACT, ASTN1, TUSC2, LDLRAP1, PTPRK, MEIS2, RNF144A, SV2B, SASH3, ADAM23, SCN3A, MXI1, TOM1L2, NDUFS1, ASH2L, ZNF593, TMEM208, CCNH, PTPRN2, COX7B, GPR161, SINHCAF, PSMC1, ALDOA, SEPHS2, RIMS1, CEBPB, NANS, CHD5, NRIP3, SPOUT1, CACNB3, CNTN6, PLD3, IRF7, SASH1, OCRL, GFRA1, ADCY3, DYNC2LI1, CHKA, EIF3I, LYRM1, CDK5, LHX6, VPS33B, GNG5, CACNA1D, ACSL1, RNF14, SEMA3G, ADARB1, SNX3, TIMM10, BBS4, NKX2-2, NCSTN, ERP29, ACTR10, SAMM50, FASTKD3, CDK5R2, ASL, MRPS7, MAP3K9, DCLK1, CX3CL1, NSDHL, ANKRD6, LHFPL2, PDCD2, SAV1, SPOCK1, SYT1, TRIM58, ATP6V1B2, REEP1, LGI2, IFT20, ANXA6, SCIN, PITPNA, XK, USP14, RBM14, CASP7, LETMD1, SCG2, PAN2, TMEM140, PTPRU, CCNA2, NDUFA13, TAGLN3, ANKRD49, NEDD8, TULP3, FOSL2, GNB5, SALL1, SERPINB6, PGAM1, PDLIM7, SOS2, MDH2, PSMD8, LRRC1, LIMA1, GLOD4, POLR3G, CHN2, TMEM109, BRPF1, FBXL7, PSMC5, SCG5, CCR9, MATN3, EIPR1, CCNA1, RIMS3, ATP6V1D, RHBDL1, PITX3, RBM38, SMAD7, SLC30A9, LRRC49, YPEL5, ANK1, NAP1L2, GET1, MAP2, NME7, ALAS1, RFK, GULP1, RELA, CXXC4, COG2, LIN7B, PAX6, MTPAP, TBC1D19, MCAT, AHCY, EFR3A, SGSH, ATP8A2, CAMLG, C6orf120, FAM168A, GGT1, NFATC3, MPI, RTN2, PSMD12, KCNJ2, DDIT4, PCYOX1L, PANK2, STAR, TMEM14A, TIMCC, PRKAR2B, PARL, VSNL1, RPP14, ZCCHC8, SPCS1, GPX3, ARHGEF9, MBOAT7, PRDM4, NCF4, SGK1, NDN, SELPLG, PSRC1, GABRB1, GABARAPL1, RARS1, RALYL, MIA2, CIAPIN1, ARMH3, PLAA, MTCH2, NDUFV2, PRKCB, RANBP6, KAT2A, CTNNBIP1, PRUNE2, KIAA0319, GCH1, GGCX, BZW2, CACNA2D2, GRIA1, CELSR2, PPCS, RPP40, TSPYL1, PLA2G15, GNG3, TLR5, NDUFAB1, MARK1, C1orf216, GRIA3, NHP2, FAM120A, MMRN1, RIMBP2, LRP1B, ISOC1, TTC1, AJAP1, NELL2, PDHX, MAPK9, SLC4A3, RELN, NDUFA8, PDHB, APBA1, ANKRD34C, CYC1, CLIC1, ATF1, SLC25A44, SPINT2, QPCT, CCDC28A, USP9X, PLOD3, MYL6B, HK1, GRB7, ZNF83, UBE2N, TBP, DCTPP1, RASGRF1, RWDD2B, INPP5B, SYNGR2, P2RX7, COPS3, CACNB2, CTDSP2, FGF12, BRF2, ATP5IF1, SUSD4, SLC7A8, SMAD4, PLEKHB1, CSRNP3, AMIGO2, MIA3, DRG1, PAFAH1B1, RHBDF2, NPTN, SMYD3, MMD, MID1, ACADSB, LSM14A, GYG1, PPP2R2B, ARAP2, SACM1L, BDNF, CDKN2C, NR4A2, ATP6V1G2, LASP1, RUNDC3A, SNUPN, WDR7, PSMD9, OBSL1, SFTPD, MKRN1, HMG20A, TLE3, PCMT1, RNF130, SEZ6L, LRP10, TRAPPC14, NPTX2, ELOVL6, TIMM23, NRG1, UAP1, CASP4, ATF4, BEX1, PNMA3, FAM171A1, DCP1A, CDH10, LRRFIP2, GSS, PLPPR4, KIF13A, COX11, TASP1, AP3M2, CCDC25, NXF1, DYNC1LI1, RET, CACNG3, MN1, MTF2, TTC19, PYGL, ADAMTS1, ARL3, PLAAT1, IDH3B, GLRX5, SNCA, MRPL3, SCG3, IFT54, NDUFA6, HARS1, CCNE1, HSD17B10, GOLT1B, MAP4K4, NISCH, NAP1L3, IFT57, RNF2, AMD1, GABBR2, RRAS2, TCEA2, GFRA2, WDR25, RAF1, NTSR1, LRRN3, CACNA1B, MFSD1, PKNOX2, AP2M1, SIRT2, SLC6A15, CMTM6, PCLAF, GPD1L, KCNAB2, DCX, AZGP1, PSMD11, HSPA6, SLC38A2, LPO, SLC17A1, REEP5, CNTNAP2, GMDS, POGK, FHOD3, CAMK2B, PDXK, CBLN1, DDC, COL11A1, TRIM52, SMPD3, FAR2, CLEC1A, NECAP1, NIPSNAP3B, TBC1D2B, NOSIP, C1orf50, PCIF1, EVI2B, OLFM1, TM7SF2, MUTYH, ENY2, STAU2, SLC25A32, TTPAL, CEP135, PHACTR4, CDS2, ME2, CSNK1D, ST18, MAP3K11, MSH2, BEX3, TCP11L1, MPST, PHF10, NUDT11, AP3S2, LRPAP1, USP46, TJP2, SOX2, GPM6B, STAM, FABP3, RAB15, AXIN1, UBXN8, SLITRK5, SLC35F2, GPC1, BLCAP, PABPN1, KCNS3, STX18, ATP5F1B, DENND2A, SUB1, SHOC2, KAT2B, JCHAIN, ZNF692, RASL11B, PEG10, BSCL2, ZNF226, FOXA1, SNAP29, LBH, CDK5RAP3, SNX4, ABHD2, RAPGEF3, SNAP23, SLC25A14, PFN2, SULT4A1, BCL2L13, SETD5, INA, AGTR1, UBE2V2, POU2F1, TMBIM6, STMN2, MRPL15, ZNF302, UCHL1, RBM3, NSG2, CUX2, CLSTN3, YWHAZ, FBXO9, DMXL2, DLD, PSMB7, CYP4B1, RAX, CDK5RAP1, CHGB, S100A12, DHDDS, CDKN3, LCMT1, MRPL24, BATF3, WDR77, PEMT, CDC42, EPS15, FXYD7, RAB40C, OPTN, THOC1, CCDC121, DGKI, TELO2, ME3, SPCS3, COPS7A, PINK1, ENTPD4, ST8SIA3, DLK1, RAD52, GUCA1A, ATP6V0E2, APOC1, NDRG1, RBM4B, MAN2A1, HPCAL4, POLR3F, NOS1AP, MAFF, AMOTL2, MYOM1, ERBIN, DDX25, ASS1, ASMTL, HMGCR, CRY2, MAP3K8, PIGZ, LXN, CPLX2, ADH5, TUBA4A, BCAS2, OPA1, MR1, CDH8, CTSK, TCEAL9, CLTCL1, FCGR2B, CADPS2, ATP6V0D1, CSTPP1, CACNA1C, RAB11A, YKT6, AUH, RGS6, TUFM, RIOX2, VRK1, CEP15, NDRG4, WWC3, LMO3, GCC2, SIRT4, NDUFA5, SNCB, B4GALT6, TAC1, FGF13, GRM3, DDX1, DHRS7B, SNAP91, CAMK2A, TGFBRAP1, BBS7, NUP93, THNSL1, DUSP10, MAGED2, S100A11, ISCU, MYRIP, GPR143, CASP6, SCN8A, NRXN1, MAGI1, MAML1, CLDN15, LDB2, CTNNAL1, RGS7, ADD2, FAM32A, GBE1, RETREG3, CXXC1, ACP2, PNMA8A, PTGES2, TCAF1, CNOT6, NUPR1, SLC24A3, SYNJ2, MRTO4, RAP1GDS1, CD2BP2, MID1IP1, PTTG1IP, GSPT2, SLC18A2, CLGN, MYO9B, PID1, ATP5MC3, NOC4L, RNF11, MRPS33, GALNT11, PCDH8, B3GALNT1, ATP2A3, SNX10, SDC1, PWP1, SCN2A, SV2C, KIF21B, LSM5, NEFL, ARPC5L, FKBP1B, PSEN2, NDUFA9, FBXL2, CLSTN2, PSMD14, CNPY3, CRYAB, TGFB3, STX12, TCF12, PPFIA3, ZWINT, LRP2, ALDH1A1, STX10, SDC2, RPS16, PJA2, BCL2A1, MECR, PTDSS1, TRAPPC2L, MAGED1, RCAN2, HIGD1A, ATF7IP2, ITPR2, ELOVL4, CITED1, BLVRA, MYG1, PDK4, NDEL1, DHRS11, RUNDC3B, H2BC12, GPRC5A, FRY, CRY1, RAB36, TUFT1, IMP4, PFKM, CHN1, KCND3, BCAS4, ATP6V1G1, ZZZ3, KCTD2, CFHR2, PSMC6, COPS8, FBXL15, MAP3K12, SLC9A6, PMPCA, CERK, CHL1, IFNA16, LRRC20, TRIM36, FBXW4, PPM1E, ACHE, OGDHL, FABP7, PNRC1, FIBP, DDHD2, KCNJ6, SLC6A3, BANP, NDUFB5, ACTL6A, DDX11, FRYL, KLHL21, ASB6, TERF2IP, TRPC6, DYNLT3, APOO, SLITRK3, PRL, ARHGEF18, IARS1, AMPH, UQCRC1, LAT2, NDFIP1, PLEKHF2, SOX12, JMJD4, PPFIA2
Column: 41467_2019_13144_MOESM2_ESM.xlsx-Sheet1-Supplementary_Data_1_The_DEGs_identified_by_the_meta-analysis_of_the_human_PD_datasets
Caption: curated data sets at 5% FDR and standard mean difference (SMD) >0.5 (Supplementary Data **1**)  Dataset 1

Genes (125): FGF20, ITPKB, MANEA, AHR, COQ7, COL5A2, ITGA8, SEMA5A, PAQR3, COL18A1, GALC, CA8, DDRGK1, HLA-DQA1, TSHZ2, TRPS1, ZNF277, LSM7, STAB1, ITIH4, PKD2, TBL2, UNC13B, ANK2, NUCKS1, BAG3, WWOX, MCCC1, PDLIM2, SATB1, IL1R2, FAM171A1, RIT2, DCUN1D1, DSG3, BIN3, CYP1A2, GAK, PKP2, SYT17, QSER1, SMARCA2, MLXIPL, TCIM, PRRG4, BCKDK, HIP1R, ITIH3, ZNF184, SCARB2, USP25, BARX1, SYT11, OCA2, ZNF646, TMEM59, SREBF1, COL13A1, MX2, CTNND1, LRRC37A3, LHFPL2, SNCA, MAPT, NUP42, GCKR, CCNT2, GCH1, BST1, HTR2A, NCKIPSD, CYP1A1, BMP4, FER, POR, BDNF, STK39, DGKQ, ANXA1, CRHR1, FNDC3B, PRDM2, RAI1, DLG2, PPFIBP1, TPM1, CNNM2, ADAMTS20, CYP17A1, PHF7, CTSB, COL3A1, PLEKHM1, GPNMB, ABCG2, KLHL7, HSD17B1, SORBS3, SETD1A, CD38, ADAMTS9, ZFP64, CCDC82, ATF6, MRPS30, PDE10A, SPPL2B, PBX1, LAMP3, SH3GL2, VPS13C, TIAL1, CYP1B1, NISCH, MMRN1, LMNB1, HLA-DRA, TOX3, FNDC4, SCN3A, OGFOD2, ALAS1, AAK1, BAP1, INPP5F
Column: 41467_2019_13144_MOESM10_ESM.xlsx-Sheet1-Supplementary_Data_9_Enrichment_of_the_PD_DEGs_in_the_2-layer_network_neighborhoods_of_the_PD_GWAS_genes
Caption: PD GWAS gene was enriched for the PD DEG signature (Fig. 2a; Supplementary Data **9**)  Dataset 9

Genes (417): ENY2, NR4A2, GOLT1B, MMD, FJX1, CCNA1, TASP1, PAIP1, NRXN1, KCNJ6, C6orf120, S100A11, KCNJ2, RIMS3, CDK5RAP3, WDR47, PRKAR2B, NDUFA8, NIT2, MINDY1, CTSK, DDHD2, OGDHL, PEX19, PJA2, ASL, PSMD14, SCRN1, RAB36, RIMBP2, IMP4, ACADSB, IDI1, HNRNPH3, DCX, PTPRU, THOC1, MAFF, ZNF226, ERP29, PYGL, PNMA8A, PDHB, MRPS7, MAD2L1, CHL1, IRF7, MAGED1, EIF2B3, DLK1, RBM3, LRP4, AGTR1, SNAP29, WDR46, SNX10, PSEN2, SPINT2, PCSK1, NCSTN, SLC9A6, SRD5A1, RAB11A, LPO, MRTO4, CASP6, YWHAZ, SDC2, CEP15, TRIM58, RETREG3, ABHD2, PEX26, ME2, SUB1, GPRASP1, GCH1, RUNDC3B, TSPAN13, MECR, PAN2, LXN, MAP3K9, INPP4B, FBXL2, PTS, AMIGO2, SH3BP4, INA, PEMT, GSS, CRTC3, PTGES2, ITPR2, ADH5, ZNF532, CCDC28A, DCTPP1, CDKN2C, NDRG1, BDNF, NUPR1, DDX11, GNG3, RBKS, DCLK1, SNCA, YKT6, EIPR1, VRK1, EFHD1, CEP135, ASB9, NFIL3, MAN2A1, SNX4, HIGD1A, NRXN3, PCLAF, GMDS, MOAP1, BATF3, DLD, PRR14, TMEM35A, RET, ERC2, JCHAIN, STX12, COPS8, RNF220, CNIH3, PSMC6, NPTN, CHKA, NFATC3, ANKRD6, ATP5IF1, HMGCR, CREB3, SCN3B, ERBIN, DDIT4, NDUFA9, DHRS11, MCAT, PSMD2, ITPR1, PANK2, SULT4A1, PAFAH1B1, MBD3, AMPH, NEFM, CCK, KIF3C, GGCX, CMAS, TIMM23, TCAF1, VBP1, MPI, FBXL15, RELA, NMNAT2, TUSC2, SMAP1, AFG3L2, POLR3G, LRRC49, CD2BP2, SEPHS2, PSMC1, TRIM36, CLDN15, SERPINB6, THNSL1, ASB6, EN1, RAB1A, TRIP10, LCMT1, SETD5, EHBP1L1, GFRA1, KCNE4, CHD5, PEG10, RAF1, LRRN3, SPOUT1, CDK5, MAGEL2, CTDSP2, CD22, CYP4B1, NEDD8, RNF14, IFNA16, B3GALNT1, SYNGR3, VAV3, TUBB, COMMD8, PLOD3, LDB2, NOP2, RALYL, NDUFA10, PTPRK, MAP2, AZGP1, PPCS, PINK1, GRB7, SALL1, PFKM, MDH2, RELN, RNF128, RBM14, COX11, AACS, OPA1, VDAC3, SELPLG, FGF13, NDUFS1, SLC35F2, JPT1, BASP1, CADPS2, DCP1A, PLD3, SEZ6L, UBE2V2, SPCS3, AJAP1, BSN, GAP43, ELOVL6, SNCG, BCAS2, PCMT1, ISCU, OCRL, RIT2, NDUFA5, CCNH, IFT57, ANKRD46, CXXC4, BLVRA, IMPACT, UBE2N, SV2B, KAT2A, MID1IP1, RGS6, RACGAP1, SLC6A3, MTPAP, HTR2A, DYNC1LI1, TIPIN, RGS4, TRAPPC2L, TIMM10, REEP1, LBH, ADAMTS1, DDX25, SLC17A1, ANKRD28, BRF2, CBLN1, RAPGEF3, LHFPL2, FOXA1, FKBP1B, KIFAP3, TCP11L1, RAB20, NDUFB5, CDH8, TRPV2, ATP5F1B, CRYAB, BSCL2, PSMC5, PLAA, PBX1, FGF12, MAML1, ASMTL, NELL2, DZIP3, RFK, CDS2, PNPO, MUTYH, GRIA3, SGK1, GRIA1, MATN3, ARHGEF9, ZNF302, FIBP, RABL3, PTDSS1, MICB, SMYD3, CERK, PLAAT1, SHOC2, ATF4, ANXA6, CDKN3, PCYOX1L, MRPL15, SIRT2, CHN1, SLC25A32, IL17RB, GNB5, TAC1, BEX3, PLPPR4, SYT1, GABARAPL1, ATP6V0E2, CLEC1A, ATP8A2, RPP14, QPCT, ZNF692, SMPX, ISOC1, CDK5R2, PARL, GFRA2, IMPA1, DCTN3, SMPD3, CACNA2D2, LMO3, GPX3, ATP6V1B2, IDH3B, GBE1, GABRB1, TULP3, H2AC6, MIA2, DHDDS, CASP4, PRPS1, TUBD1, GDPD3, SUSD4, PDXK, LRRC1, NXF1, TPBG, GABRA4, SLC30A9, APOO, CACNB3, NPTX2, RBM4B, SLITRK5, MYG1, RAD52, ZBTB16, MSX1, ADAM23, MRPL24, SLC18A2, BANP, DDC, CCDC25, CNTN6, TMEM208, TERF2IP, CAMLG, TM7SF2, ARPC5L, NAP1L2, TUBA4A, RNF144A, PCDH8, AHNAK2, RRAGB, LIN7B, INSM1, GABBR2, PSMD12, ANKRD49, ATP6V0D1, DOLK, MSH2, CLSTN3, LRP10, CADPS, SCN3A, ACOT7, ALDH1A1, DHRS7B, DMXL2, C3orf18, NECAP1, NME5, GSDMB, SASH3, PSME3, SLC7A8, KIAA0319
Column: 41467_2019_13144_MOESM3_ESM.xlsx-Sheet1-Supplementary_Data_2_The_DEGs_identified_by_the_meta-analysis_of_the_human_PD_datasets_without_GSE49036
Caption: with the clinical traits, we performed a separate meta-analysis to identify DEGs by excluding GSE49036**2**  Dataset 2

Paper: PMC6868244 (part 1 of 3)
